Paper: PMC5433710
Source: Rummagene, which extracts columns of genes from supplementary tables. Genes are given as human symbols even where the study used another organism, and not in the table's order.

Column: pone.0177403.s006.xlsx-Planilha1-Gene
Caption: 45 indels occurring as independent evolutionary events were clustered in highly variable gene regions (**S2 Table**)  List of independent events of codon indels in mt-genes along primate diversification.(XLSX)  Click here for additional data file
Genes (7): MT-ND2, MT-ND1, MT-ATP8, MT-ND4, MT-ND6, MT-ND3, MT-ND5
